Paper: PMC6133715 (part 4 of 7)
Gene lists read by software from the paper's tables and supplementary files (Rummagene). Names were converted to human gene symbols, whatever the organism studied; row order is not kept.

Column: NIHMS979718-supplement-Sup_Table_3.xlsx-ExtFig3a_Myeloid_Clusters-gene
Caption: a reproducible distribution of cell types across patients (Fig. 1b,c; Extended Data Figs. 1c–e&2a–e; **Supplementary Table 3**)
Genes (251): A2M, ACP5, ACTB, ACTG1, ACTR3, ADAM8, ADAP2, AIF1, ALOX5AP, ANXA1, AP2A2, APOC1, APOE, AREG, ASAH1, ATF3, B3GNT5, BCL2A1, BIRC3, C1QA, C1QB, C1QC, C5AR1, CCDC152, CCL13, CCL18, CCL24, CCL3, CCL4, CCNL1, CD14, CD163, CD1C, CD1E, CD209, CD52, CD55, CD63, CD68, CD69, CFD, CKLF, CLC, CLEC10A, CLEC12A, COTL1, CPVL, CREG1, CSDE1, CSF1R, CST3, CSTB, CTSB, CTSC, CTSD, CTSL, CTSS, CTSZ, CXCL2, CXCL3, CXCL8, CXCR4, DAB2, DDX5, DNAJB1, DSC2, DUSP1, DUSP2, EEF1B2, EGR1, EGR3, EIF1B, EIF3L, EPB41L2, EREG, EZR, F13A1, FAU, FCER1A, FCGR3A, FCGRT, FCN1, FFAR2, FN1, FNBP1, FOLR2, FOS, FPR1, G0S2, G3BP2, GADD45B, GAPT, GCA, GLUL, GPNMB, GPR183, GPR65, GRN, HIF1A, HINT1, HLA-A, HLA-DPA1, HLA-DPB1, HLA-DQA1, HLA-DQA2, HLA-DQB2, HLA-DRB1, HLA-DRB5, HLA-E, HLA-F, IER2, IER3, IFITM2, IL1A, IL1B, IL1R2, IL33R, ITM2B, IVNS1ABP, JAML, JUN, KLF6, LGALS2, LGALS3, LGMN, LIPA, LPCAT2, LST1, LYVE1, LYZ, MAF, MAFB, MARCKS, MFSD1, MNDA, MS4A4A, MS4A6A, MS4A7, MSR1, MT-ATP6, MT-CO2, MT-ND4, MXD1, MYL12A, NAMPT, NAP1L1, NBN, NCF1, NCF2, NDRG2, NFKBIA, NFKBIZ, NPC2, NRP1, OLR1, PDCD4, PLAUR, PLD3, PLEK, PLTP, PPP1R15A, PSAP, PYGL, RACK1, RGS1, RGS18, RNASE1, RPL10A, RPL11, RPL12, RPL13, RPL13A, RPL15, RPL18, RPL18A, RPL19, RPL23, RPL26, RPL27, RPL27A, RPL3, RPL30, RPL31, RPL32, RPL34, RPL35, RPL35A, RPL37, RPL37A, RPL38, RPL4, RPL5, RPL8, RPL9, RPLP0, RPLP2, RPS11, RPS12, RPS13, RPS14, RPS15A, RPS16, RPS18, RPS19, RPS2, RPS20, RPS21, RPS23, RPS24, RPS25, RPS27, RPS27A, RPS3, RPS3A, RPS4X, RPS5, RPS7, RPS8, RPS9, S100A4, S100A6, S100A8, S100A9, SAMSN1, SAT1, SDCBP, SELENOP, SKIL, SLC40A1, SLCO2B1, SMAP2, SOD2, SRI, SYAP1, SYNE1, SYNE2, THBS1, TIMP1, TMEM154, TMEM176B, TNFAIP3, TPM3, TREM2, TSPAN4, TXNIP, UBA52, UBL5, VCAN, VIM, VSTM1, ZFP36

Column: NIHMS979718-supplement-Sup_Table_3.xlsx-ExtFig3b_Fib_Clusters-Unnamed_0
Caption: a reproducible distribution of cell types across patients (Fig. 1b,c; Extended Data Figs. 1c–e&2a–e; **Supplementary Table 3**)
Genes (217): A2M, ACTA2, ACTB, ADAMTS1, ADCY3, AEBP1, AGR2, ALCAM, ALDH3A1, ALOX15, ANGPT2, ANXA1, APOD, APOLD1, AQP3, ARID5B, ATF3, ATP1A2, C7, CAV1, CCDC3, CCL11, CCL2, CCL26, CCN2, CD55, CD9, CDH6, CDKN1A, CFI, CLDN4, COL12A1, COL14A1, COL15A1, COL18A1, COL1A2, COL3A1, COL4A1, COL4A2, COL6A1, COL6A2, COL8A1, COLEC12, COXFA4L2, CP, CPE, CPXM1, CRABP1, CRABP2, CSRP2, CTSL, CXCL14, CXCL17, CXCL2, CYP2E1, DCN, DDX17, DIPK2A, DMD, DST, DSTN, DUSP11, EDIL3, EFEMP1, EID1, ELF3, ENPP2, EPAS1, EPS8, ETS2, EZR, F3, FAM162B, FBLN1, FGF7, FHL5, FILIP1L, FLNA, FRZB, FTH1, FTL, FXYD3, GADD45B, GATA2, GJA1, GLIPR1, GSN, GUCY1B1, HSPB1, ID1, ID3, IER3, IFITM1, IFITM3, IGFBP6, IL6ST, ITGA1, ITGBL1, JUNB, KCNE4, KLF5, KLF6, KRT15, KRT18, KRT19, KRT8, LAMB1, LAMP5, LBH, LGALS1, LGALS3, LHFPL6, LIMA1, LMO7, LRP2, LUM, LXN, LYZ, MAFB, MAP1B, MCAM, MEF2C, MFGE8, MGARP, MGP, MGST1, MMP2, MRPS6, MSRB3, MT-ATP6, MT-CO1, MT-CO2, MT-ND1, MT-ND3, MT-ND5, MT1E, MT1X, MT2A, MYC, MYH11, MYL6, MYLK, MYO1B, NBL1, NNMT, NOTCH3, NTS, OXTR, PABPC1, PDGFRA, PERP, PGRMC1, PHLDA1, PIK3R1, POSTN, PPP1R12A, PRDX1, PREX2, PRSS23, PRXL2A, PTMA, PTN, PTP4A3, RAD21, RARRES1, RCAN2, RGS2, RGS4, RGS5, RHOB, RHOU, S100A2, SAT1, SERPINB3, SERPINB4, SERPING1, SFRP1, SFRP2, SFRP4, SGK1, SLC12A2, SLC18A2, SLC38A2, SLC39A6, SLC5A3, SMOC2, SPARCL1, SPON1, SRGN, STC1, STEAP4, SYTL2, TACSTD2, TAGLN, TCIM, TFAP2A, TGFBI, TGM2, THBS1, THBS2, TIMP1, TINAGL1, TMEM100, TMEM176A, TMEM176B, TMSB10, TMSB4X, TMT1A, TOB1, TPM2, TSPAN1, UGT2A2, UTRN, VAMP8, VEGFA, VMO1, WFDC2

Column: NIHMS979718-supplement-Sup_Table_3.xlsx-ExtFig3b_Fib_Clusters-gene
Caption: a reproducible distribution of cell types across patients (Fig. 1b,c; Extended Data Figs. 1c–e&2a–e; **Supplementary Table 3**)
Genes (233): A2M, ACTA2, ACTB, ADAMTS1, ADCY3, ADIRF, AEBP1, AGR2, ALCAM, ALDH3A1, ALOX15, ANGPT2, ANXA1, APOD, APOLD1, AQP3, ARID5B, ATF3, ATP1A2, BPIFA1, C7, CAV1, CCDC3, CCL11, CCL2, CCL26, CCN1, CCN2, CD55, CD9, CDH6, CDKN1A, CFI, CLDN4, CLU, COL12A1, COL14A1, COL15A1, COL18A1, COL1A2, COL3A1, COL4A1, COL4A2, COL6A1, COL6A2, COL8A1, COLEC12, COXFA4L2, CP, CPE, CPXM1, CRABP1, CRABP2, CSRP2, CTSL, CXCL12, CXCL14, CXCL17, CXCL2, DCN, DDX17, DIPK2A, DMD, DST, DSTN, DUSP1, EDIL3, EFEMP1, EGR1, EID1, ELF3, ENPP2, EPAS1, EPS8, ETS2, EZR, F3, FAM162B, FBLN1, FGF7, FHL5, FILIP1L, FLNA, FRZB, FTH1, FTL, FXYD3, GADD45B, GATA2, GJA1, GLIPR1, GSN, GUCY1B1, HSPB1, ID1, ID3, IER3, IFITM1, IFITM3, IGFBP5, IGFBP6, IGFBP7, IL6ST, ITGA1, ITGBL1, JUN, JUNB, KCNE4, KLF5, KLF6, KRT15, KRT18, KRT19, KRT8, LAMB1, LAMP5, LBH, LGALS1, LGALS3, LHFPL6, LIMA1, LMO7, LRP2, LUM, LXN, LYZ, MAFB, MAP1B, MCAM, MEF2C, MFGE8, MGARP, MGP, MGST1, MMP2, MRPS6, MSRB3, MT-ATP6, MT-CO1, MT-CO2, MT-CO3, MT-CYB, MT-ND1, MT-ND2, MT-ND3, MT-ND4, MT-ND5, MT1E, MT1X, MT2A, MYC, MYH11, MYL6, MYL9, MYLK, MYO1B, NBL1, NNMT, NOTCH3, NTS, OXTR, PABPC1, PDGFRA, PERP, PGRMC1, PHLDA1, PIK3R1, POSTN, PPP1R12A, PRDX1, PREX2, PRSS23, PRXL2A, PTMA, PTN, PTP4A3, RAD21, RARRES1, RCAN2, RGS2, RGS4, RGS5, RHOB, RHOU, S100A2, SAT1, SERPINB3, SERPINB4, SERPING1, SFRP1, SFRP2, SFRP4, SGK1, SLC12A2, SLC18A2, SLC38A2, SLC39A6, SLC5A3, SLPI, SMOC2, SPARCL1, SPON1, SRGN, STATH, STC1, STEAP4, SYTL2, TACSTD2, TAGLN, TCIM, TFAP2A, TGFBI, TGM2, THBS1, THBS2, TIMP1, TINAGL1, TMEM100, TMEM176A, TMEM176B, TMSB10, TMSB4X, TMT1A, TOB1, TPM2, TSPAN1, UGT2A2, UTRN, VAMP8, VEGFA, VMO1, WFDC2, ZFP36

Column: NIHMS979718-supplement-Sup_Table_3.xlsx-ExtFig3c_Endo_Clusters-Unnamed_0
Caption: a reproducible distribution of cell types across patients (Fig. 1b,c; Extended Data Figs. 1c–e&2a–e; **Supplementary Table 3**)
Genes (89): ACKR1, ADGRF5, ADGRG6, APOLD1, ARL15, C7, CALM1, CD59, CD74, CD9, CDC42EP3, CDKN1A, CLEC3B, CLU, COL15A1, CRHBP, CRIP2, CTNNAL1, CTSH, DEPP1, DNAJA1, DNASE1L3, EDN1, EMP1, ETS1, FKBP1A, GADD45B, GASK1B, GLUL, GPM6A, GPRC5B, HLA-DPA1, HLA-DQA1, HLA-DRA, HLA-DRB1, HLA-DRB5, HLA-E, ICAM1, IGFBP3, IGFBP4, IL33, IL6ST, ITGA1, KDR, LGALS1, LIFR, MAFB, MAP1B, MCAM, MEF2C, MME, MYL9, NAMPT, NHERF2, NNMT, NPC2, NRP2, PDLIM1, PLAT, PLPP1, PLPP3, PODXL, POSTN, PRCP, RAMP3, RHOB, RPL12, RPS2, RPS23, SELE, SELP, SERTAD1, SGK1, SH3BP5, SLC25A25, SLC2A3, SOCS3, SPARC, SPARCL1, SPP1, TFPI, TGFBR3, TIMP1, TPM3, TSC22D1, TSPAN7, TUBA1A, UACA, UGCG

Column: NIHMS979718-supplement-Sup_Table_3.xlsx-ExtFig3c_Endo_Clusters-gene
Caption: a reproducible distribution of cell types across patients (Fig. 1b,c; Extended Data Figs. 1c–e&2a–e; **Supplementary Table 3**)
Genes (107): A2M, ACKR1, ADGRF5, ADGRG6, ADIRF, APOLD1, APP, ARL15, C7, CALD1, CALM1, CAV1, CD59, CD74, CD9, CDC42EP3, CDKN1A, CLEC3B, CLU, COL15A1, CRHBP, CRIP2, CTNNAL1, CTSH, CXCL12, DEPP1, DNAJA1, DNASE1L3, EDN1, EMCN, EMP1, ETS1, FKBP1A, GADD45B, GASK1B, GLUL, GPM6A, GPRC5B, HLA-DPA1, HLA-DQA1, HLA-DRA, HLA-DRB1, HLA-DRB5, HLA-E, ICAM1, IGFBP3, IGFBP4, IL33, IL6ST, ITGA1, ITM2B, JUN, KDR, LGALS1, LIFR, MAFB, MAP1B, MCAM, MEF2C, MGP, MME, MMRN1, MT2A, MYL9, NAMPT, NHERF2, NNMT, NPC2, NRP2, PDLIM1, PLAT, PLPP1, PLPP3, PODXL, POSTN, PRCP, RAMP3, RGS5, RHOB, RPL12, RPS2, RPS23, SELE, SELENOP, SELP, SERTAD1, SGK1, SH3BP5, SLC25A25, SLC2A3, SOCS3, SPARC, SPARCL1, SPP1, STATH, TFPI, TGFBR3, TIMP1, TIMP3, TPM3, TSC22D1, TSPAN7, TUBA1A, UACA, UGCG, VIM, VWF

Column: NIHMS979718-supplement-Sup_Table_3.xlsx-ExtFig4c_TCell_Clusters-Unnamed_0
Caption: a reproducible distribution of cell types across patients (Fig. 1b,c; Extended Data Figs. 1c–e&2a–e; **Supplementary Table 3**)
Genes (231): ACADVL, ACTR3, ADD3, AHR, ALAS1, ALDOA, ALOX5AP, AREG, ARPC1B, ATP5F1A, ATP5F1C, ATP5MF, ATP5MK, BATF, BBLN, BIN2, BTF3, BUB3, CACYBP, CALM1, CAPZA1, CARD16, CBX3, CCL3, CCND2, CD2, CD7, CDC42, CIRBP, CKLF, CLEC2D, CMC1, COX14, COX17, COX5A, COX6C, CREM, CTLA4, CTSW, CXCR4, CYCS, CYLD, CYRIB, DUSP1, DUSP21, DUSP6, DYNLL1, EEF1B2, EEF2, EIF3F, EIF3L, ENO1, ENSA, EVI2A, FCER1G, FCGR3A, FGFBP2, FNBP1, FOSB, FXYD5, GATA3, GIMAP7, GMFG, GNLY, GPR183, GPX1, GPX4, GSTK1, GSTO1, GZMK, H3-3B, HADHA, HINT1, HLA-DRA, HNRNPA2B1, HNRNPF, HNRNPR, HNRNPU, HOPX, HPGDS, HSP90AB1, HSPA5, HSPD1, IER2, IFITM1, IFITM2, IFITM3, IL10RA, IL13, IL17RB, IL2RA, IL2RB, IL2RG, IL33R, IL5, IL7R, ITM2A, JAK1, KIF5B, KLRC1, KLRD1, KLRF1, LDHB, LGALS1, LTB, MAF, MAFF, MBNL1, MRPL33, MSN, MYL12A, MYL6, NAMPT, NDUFB1, NDUFB10, NDUFB2, NDUFC2, NEDD8, NFE2L2, NFKBIZ, NPM1, NR3C1, PAPOLA, PARK7, PDCD10, PDIA6, PHLDA1, PHTF2, PIM2, PKM, PLAC8, PLIN2, PMAIP1, PMCH, PPIA, PPM1G, PPP1R12A, PRDM1, PRF1, PRMT2, PRNP, PSMA4, PSMB3, PTGES3, PTMA, RAC2, RAD21, RAN, RAP1A, RASSF5, RBM3, RBM39, RBPJ, RECQL, RGS11, RHOH, RNF19A, RPL10, RPL18A, RPL22L1, RPL23A, RPL3, RPL32, RPL35, RPL4, RPL5, RPL7, RPL8, RPL9, RPLP0, RPN2, RPS10, RPS2, RPS27, RPS27L, S100A4, SAMD3, SARAF, SAT1, SEC11A, SEC61G, SERP1, SH2D1A, SKAP1, SLA, SLAMF1, SLC25A3, SLC25A5, SLFN5, SNRPE, SNRPG, SNX6, SOD1, SPCS1, SPCS3, SPOCK2, SRGN, SSR3, STK17A, STK17B, SUMO2, SYAP1, TAGLN2, TAX1BP1, TCN1, TFRC, TIGIT, TLN1, TMED2, TMEM258, TNFAIP8, TNFRSF18, TNFRSF1B, TNFRSF4, TOMM7, TPM3, TPM4, TPR, TRAT1, TSPYL2, TUBA1B, TUBA4A, TYROBP, UBXN4, UGP2, XCL1, XCL2, XRCC6, YWHAQ, ZC2HC1A, ZFAND5

Column: NIHMS979718-supplement-Sup_Table_3.xlsx-ExtFig4c_TCell_Clusters-gene
Caption: a reproducible distribution of cell types across patients (Fig. 1b,c; Extended Data Figs. 1c–e&2a–e; **Supplementary Table 3**)
Genes (265): ACADVL, ACTB, ACTG1, ACTR3, ADD3, AHR, ALAS1, ALDOA, ALOX5AP, AREG, ARPC1B, ARPC2, ATP5F1A, ATP5F1C, ATP5MF, ATP5MK, BATF, BBLN, BIN2, BIRC3, BTF3, BUB3, CACYBP, CALM1, CAPZA1, CARD16, CBX3, CCL3, CCL4, CCL5, CCND2, CD2, CD63, CD7, CD74, CD8A, CDC42, CFL1, CIRBP, CKLF, CLEC2B, CLEC2D, CMC1, COX14, COX17, COX5A, COX6A1, COX6C, CREM, CST7, CTLA4, CTSW, CXCR4, CYCS, CYLD, CYRIB, DUSP1, DUSP2, DUSP4, DUSP6, DYNLL1, EEF1A1, EEF1B2, EEF2, EIF3F, EIF3L, ENO1, ENSA, EVI2A, FCER1G, FCGR3A, FGFBP2, FNBP1, FOSB, FXYD5, GAPDH, GATA3, GIMAP7, GMFG, GNLY, GPR183, GPX1, GPX4, GSTK1, GSTO1, GSTP1, GZMA, GZMB, GZMK, H3-3B, HADHA, HCST, HINT1, HLA-A, HLA-B, HLA-DRA, HNRNPA2B1, HNRNPF, HNRNPR, HNRNPU, HOPX, HPGDS, HSP90AB1, HSPA5, HSPD1, ID2, IER2, IFITM1, IFITM2, IFITM3, IL10RA, IL13, IL17RB, IL2RA, IL2RB, IL2RG, IL32, IL33R, IL5, IL7R, ITGB2, ITM2A, JAK1, KIF5B, KLRB1, KLRC1, KLRD1, KLRF1, LDHB, LGALS1, LTB, MAF, MAFF, MBNL1, MRPL33, MSN, MYL12A, MYL6, NAMPT, NDUFB1, NDUFB10, NDUFB2, NDUFC2, NEDD8, NFE2L2, NFKBIA, NFKBIZ, NKG7, NPM1, NR3C1, NR4A2, PAPOLA, PARK7, PDCD10, PDCD4, PDIA6, PFN1, PHLDA1, PHTF2, PIM2, PKM, PLAC8, PLIN2, PMAIP1, PMCH, POLR2L, PPIA, PPIB, PPM1G, PPP1R12A, PRDM1, PRF1, PRMT2, PRNP, PSMA4, PSMB3, PTGES3, PTMA, RAC2, RAD21, RAN, RAP1A, RASSF5, RBM3, RBM39, RBPJ, RECQL, RGS1, RHOH, RNF19A, RPL10, RPL18A, RPL22L1, RPL23A, RPL3, RPL32, RPL35, RPL4, RPL5, RPL7, RPL8, RPL9, RPLP0, RPN2, RPS10, RPS2, RPS27, RPS27L, S100A4, SAMD3, SARAF, SAT1, SEC11A, SEC61G, SERP1, SH2D1A, SKAP1, SLA, SLAMF1, SLC25A3, SLC25A5, SLFN5, SNRPE, SNRPG, SNX6, SOD1, SPCS1, SPCS3, SPOCK2, SRGN, SSR3, STK17A, STK17B, SUMO2, SYAP1, TAGLN2, TAX1BP1, TCN1, TIGIT, TLN1, TMED2, TMEM258, TNFAIP8, TNFRSF18, TNFRSF1B, TNFRSF4, TOMM7, TPI1, TPM3, TPM4, TPR, TRAT1, TSPYL2, TUBA1B, TUBA4A, TYROBP, UBXN4, UGP2, XCL1, XCL2, XRCC6, YWHAQ, YWHAZ, ZC2HC1A, ZFAND5

Column: NIHMS979718-supplement-Sup_Table_3.xlsx-ExtFig5e_Within_Epi-Basal
Caption: a reproducible distribution of cell types across patients (Fig. 1b,c; Extended Data Figs. 1c–e&2a–e; **Supplementary Table 3**)
Genes (224): ABLIM1, ACAP2, ACTG1, AGR2, AHNAK, AKR1C3, ALCAM, ALDH1A1, ALDH2, ALDH3A1, ALOX15, ANXA1, ANXA2, ANXA5, AQP3, AQP5, ASAH1, ASS1, BPIFA1, BPIFB1, BPIFB2, C19orf33, C3, CA12, CAST, CBR1, CCL26, CCND1, CD164, CD44, CD55, CD59, CD63, CD74, CD82, CD9, CDH26, CFH, CITED2, CLK1, CLU, CP, CRACR2B, CRYM, CSRP2, CST11, CTSB, CTSC, CXCL17, CYB5A, CYP2A13, CYP2F1, CYP2J2, CYP4B1, DDIT3, DDIT4, DHCR24, DHRS9, DUSP1, DUSP2, DUSP6, EGFR, EGR1, ELF3, EPAS1, EPHX1, EXPH5, EZR, F3, FAM107A, FMO3, FN1, GDF15, GDI2, GLUL, GOLM1, GPR155, GPX4, GSTA1, GSTP1, HES1, HLA-A, HLA-B, HLA-C, HLA-DRA, HLA-DRB1, HLA-E, HS3ST1, HSPB1, ID2, IDH1, IFI27, IL18, ITGA2, JCHAIN, JUNB, KCNJ16, KIF21A, KLF4, KRT17, KRT19, KRT5, KRT6A, KRT7, KRT8, LCN2, LDHA, LGALS3, LGALS7, LTF, LY6E, LYZ, MAGED2, MDK, MIF, MMP10, MRPS6, MRTFB, MSMB, MT-CO2, MT-CO3, MT-ND2, MT-ND4, MT1X, MT2A, MUC1, MUC16, MUC5AC, MUC5B, MYL12B, NET1, NFIA, NFIB, NIBAN1, NTRK2, NUCB2, OAT, OGFRL1, PBX1, PDIA3, PERP, PHB1, PIGR, PIK3R1, PLAAT4, PLAC8, POR, POSTN, PRDX1, PRDX6, PRSS23, PSAP, PSMF1, PTHLH, PTMA, PTN, PTPN13, RDH10, RHOA, RIMS1, RNASE11, RPL10, RPL13A, RPL18A, RPL28, RPL36, RPL41, RPS27, RPS4X, RRBP1, RTN3, RTN4, S100A10, S100A11, S100A13, S100A14, S100A2, S100A4, S100A6, S100P, SARAF, SAT1, SCGB1A1, SCGB2A1, SCGB3A1, SELENBP1, SERP1, SERPINB10, SERPINB2, SERPINB3, SERPINB4, SFN, SORD, SPINK5, SPINT2, ST6GALNAC1, STATH, SULT1E1, TACSTD2, TCIM, TFF3, TMC5, TMEM59, TMPRSS11D, TMSB10, TMSB4X, TNC, TNFSF10, TOB1, TOMM7, TSC22D1, TSPAN1, TSPAN11, TSPAN8, TXNDC17, TXNIP, UBC, UGT2A2, VMO1, WFDC2, WSB1, ZFP36L1, ZFP36L2, ZG16B

Column: NIHMS979718-supplement-Sup_Table_3.xlsx-ExtFig5e_Within_Epi-Unnamed_7
Caption: a reproducible distribution of cell types across patients (Fig. 1b,c; Extended Data Figs. 1c–e&2a–e; **Supplementary Table 3**)
Genes (254): ABLIM1, ACAP2, ACTG1, AGR2, AHNAK, AKR1C3, ALCAM, ALDH1A1, ALDH2, ALDH3A1, ALOX15, ANXA1, ANXA2, ANXA5, AQP3, AQP5, ASAH1, ASS1, AZGP1, BPIFA1, BPIFB1, BPIFB2, C19orf33, C3, C6orf58, CA12, CA2, CAST, CBR1, CCL26, CCND1, CD164, CD44, CD55, CD59, CD63, CD74, CD82, CD9, CDH26, CFH, CITED2, CLDN7, CLK1, CLU, CP, CRACR2B, CRYM, CSRP2, CST1, CST2, CST3, CST4, CTSB, CTSC, CXCL17, CYB5A, CYP2A13, CYP2F1, CYP2J2, CYP4B1, DDIT3, DDIT4, DHCR24, DHRS9, DMBT1, DUSP1, DUSP2, DUSP6, EGFR, EGLN3, EGR1, ELF3, EPAS1, EPHX1, EXPH5, EZR, F3, FAM107A, FAM3D, FMO3, FN1, GDF15, GDI2, GLUL, GOLM1, GPR155, GPX4, GSN, GSTA1, GSTP1, HES1, HLA-A, HLA-B, HLA-C, HLA-DRA, HLA-DRB1, HLA-E, HP, HS3ST1, HSPB1, ID2, IDH1, IFI27, IGFBP3, IL18, ITGA2, JCHAIN, JUNB, KCNJ16, KIF21A, KLF4, KRT17, KRT19, KRT5, KRT6A, KRT7, KRT8, LCN2, LDHA, LGALS3, LGALS7, LPO, LTF, LY6E, LYPD2, LYZ, MAGED2, MDK, MGLL, MIF, MMP10, MRPS6, MRTFB, MSLN, MSMB, MT-CO2, MT-CO3, MT-ND2, MT-ND4, MT1X, MT2A, MUC1, MUC16, MUC5AC, MUC5B, MYL12B, NET1, NFIA, NFIB, NIBAN1, NTRK2, NUCB2, OAT, ODAM, OGFRL1, PBX1, PDIA3, PERP, PHB1, PHLDA1, PI3, PIGR, PIK3R1, PIP, PLAAT4, PLAC8, POR, POSTN, PPP1R1B, PRDX1, PRDX6, PRSS23, PSAP, PSCA, PTHLH, PTMA, PTN, PTPN13, RARRES1, RDH10, RHOA, RIMS1, RNASE1, RPL10, RPL13A, RPL18A, RPL28, RPL36, RPL41, RPS27, RPS4X, RRBP1, RTN3, RTN4, S100A1, S100A10, S100A13, S100A14, S100A2, S100A4, S100A6, S100P, SARAF, SAT1, SCGB1A1, SCGB2A1, SCGB3A1, SELENBP1, SERP1, SERPINB10, SERPINB2, SERPINB3, SERPINB4, SFN, SLC31A1, SLC31A2, SLC6A14, SORD, SPINK5, SPINT2, SSR4, ST6GALNAC1, STATH, STEAP4, SULT1E1, TACSTD2, TCIM, TCN1, TFF3, TMC5, TMEM213, TMEM59, TMPRSS11D, TMSB10, TMSB4X, TNC, TNFSF10, TOB1, TOMM7, TSC22D1, TSPAN1, TSPAN8, TXNDC17, TXNIP, UBC, UGT2A2, VMO1, WFDC2, WSB1, XBP1, ZFP36L1, ZFP36L2, ZG16B

Column: NIHMS979718-supplement-Sup_Table_3.xlsx-ExtFig5e_12_8_2-Unnamed_0
Caption: a reproducible distribution of cell types across patients (Fig. 1b,c; Extended Data Figs. 1c–e&2a–e; **Supplementary Table 3**)
Genes (37): AKR1C3, ALDH3A1, ALOX15, AQP3, CD44, CD55, CD9, CLU, CSRP2, CTSB, CTSC, DDIT4, EGFR, EPAS1, FAM107A, GLUL, HS3ST1, ID2, KRT19, MMP10, MT1X, NTRK2, POSTN, PRDX6, PTHLH, RPS4X, S100A2, S100A4, SERPINB10, SERPINB2, SPINK5, TACSTD2, TOB1, TSC22D1, TXNDC17, ZFP36L1, ZFP36L2

Column: NIHMS979718-supplement-Sup_Table_3.xlsx-ExtFig5e_1_0_4-Unnamed_0
Caption: a reproducible distribution of cell types across patients (Fig. 1b,c; Extended Data Figs. 1c–e&2a–e; **Supplementary Table 3**)
Genes (47): AGR2, ALDH3A1, ALOX15, AQP3, BPIFA1, BPIFB1, CDH26, CP, CST1, CST2, CST3, CST4, CXCL17, EGFR, EGLN3, EGR1, EPAS1, FAM3D, GLUL, HS3ST1, IGFBP3, JUNB, KRT5, LCN2, LYPD2, MIF, MSMB, PERP, PI3, PIGR, POSTN, PSCA, PTHLH, RARRES1, RPL13A, RPL41, S100A4, S100P, SCGB1A1, SERPINB3, SERPINB4, STEAP4, TFF3, TSC22D1, TXNIP, VMO1, WFDC2

Column: NIHMS979718-supplement-Sup_Table_3.xlsx-ExtFig5e_13_3-Unnamed_0
Caption: a reproducible distribution of cell types across patients (Fig. 1b,c; Extended Data Figs. 1c–e&2a–e; **Supplementary Table 3**)
Genes (36): ACTG1, AGR2, ANXA1, AZGP1, BPIFA1, BPIFB1, C6orf58, CA2, CP, DMBT1, DUSP1, EGR1, GSTP1, HP, KRT19, LGALS3, LTF, LYZ, MUC5B, NUCB2, ODAM, PERP, PHLDA1, PIGR, PIP, PRSS23, RNASE1, S100A1, S100A6, STATH, TCN1, TFF3, TMSB10, TSPAN1, XBP1, ZG16B

Column: NIHMS979718-supplement-Sup_Table_3.xlsx-ExtFig6b_Gland_Heterogeneity-Unnamed_0
Caption: a reproducible distribution of cell types across patients (Fig. 1b,c; Extended Data Figs. 1c–e&2a–e; **Supplementary Table 3**)
Genes (589): ABLIM1, ACAT2, ACBD3, ACLY, ACOT13, ACOX1, ACP1, ACSL3, ADH7, AFDN, AFF4, AGFG2, AGPS, AGR3, ALDH2, ALKBH7, ANAPC11, ANG, ANXA11, ANXA13, AP2B1, APRT, AQP5, ARF1, ARF4, ARHGAP5, ARL1, ARL6IP5, ARPC2, ARPC3, ARRDC3, ASAH1, ASPH, ATG101, ATP2C2, ATP5IF1, ATP5MC3, ATP6V1G1, ATP8B1, B3GNT3, B3GNT5, B3GNT6, B4GALT1, BACE2, BAG1, BAIAP2, BARX2, BAZ2B, BCAS1, BIRC3, BPIFA1, BPIFB1, BPIFB3, C11orf24, C12orf57, C6orf58, CA12, CA2, CALR, CALU, CANT1, CBX3, CCL28, CCNDBP1, CCNK, CD14, CD151, CD164, CD44, CD46, CD63, CD74, CDC42, CDC42EP5, CEBPB, CES1, CGREF1, CHCHD2, CHPF, CKAP4, CLCN3, CLDN11, CLDN3, CLEC2B, CLIC1, CLMN, CLTA, CMBL, CMPK1, CMTM6, CNIH1, CNN3, COG3, COG5, COL3A1, COMMD6, COPA, COPB1, COPB2, COPZ1, COX4I1, COX5B, COX6C, COX7A2, COX7A2L, COX7C, COX8A, CPD, CPE, CPNE3, CREB3L1, CREB3L4, CRYM, CSRP2, CST4, CTNNA1, CTSB, CXADR, CXCL2, CXCL3, CYB561, CYP4B1, DAD1, DCN, DDOST, DDX24, DDX51, DEFB1, DEK, DHCR24, DHX29, DMAC1, DMBT1, DNAJB1, DPM3, DPP7, DSTN, DUSP11, DUSP12, DUSP4, DUSP6, DYNLT3, EDEM3, EEF1B2, EEF2, EHF, EIF2S2, EIF3K, EIF3L, EIF4B, ELOVL5, EMP2, ENTPD3, ENTPD8, ERC2, ERGIC1, ERLEC1, ERN2, ERP29, ERRFI1, ESRP1, ETV1, ETV6, FAM114A1, FAM177A1, FAM177B, FBXO34, FDCSP, FDFT1, FGGY, FKBP11, FMO2, FMO3, FMOD, FNBP1L, FNDC3B, FOXA1, FOXP1, FOXQ1, FTH1, FTL, FUT3, FUT6, FXYD3, GALE, GALNT12, GALNT3, GALNT5, GALNT6, GALNT7, GCC2, GDI2, GFUS, GGCT, GGPS1, GJC3, GMDS, GNAI1, GNAS, GNB2, GNL3, GOLM2, GP2, GPCPD1, GPR160, GPRC5A, GPX8, GRN, H3-3B, H4C3, HDLBP, HEBP2, HERPUD1, HEXB, HIGD2A, HINT1, HLA-B, HLA-C, HLA-DRA, HLA-DRB5, HLA-E, HMGCS1, HMGCS2, HNRNPA2B1, HNRNPD, HOOK3, HP, HPGD, HSP90B1, HSPA8, HSPE1, IBTK, IDH1, IDI1, IER2, IFT20, IFT25, IGFBP5, IL33, INSR, IQGAP2, IRF1, IRF2BP2, ITGB8, ITLN1, ITM2B, JTB, JUN, JUNB, JUND, KAZALD1, KCNE3, KCNK1, KDELR1, KDELR2, KDELR3, KDR, KIF5B, KLHDC2, KLK11, KMT2C, KMT2E, KRT23, KRT71, KRT73, KRT81, LAMP2, LARP1B, LBH, LDLR, LEO1, LFNG, LGMN, LMAN1, LMCD1, LMO4, LPO, LRIG3, LRP1, LRRC59, LTF, LUM, LXN, LYZ, MAFF, MAGED1, MAL2, MAN1B1, MANF, MAP7, MAPK6, MDH1, MEIS2, MFSD1, MGAT4A, MGLL, MIDN, MIPEP, MMP10, MPC2, MPV17L, MRPL34, MSI2, MSMO1, MT1X, MTA1, MTHFD2, MTURN, MTUS1, MUC1, MUC16, MUC5AC, MVD, MVP, MYO1D, NCOA4, NDRG2, NDUFA13, NDUFA5, NDUFB6, NDUFB7, NDUFV3, NEDD9, NFIB, NIPAL2, NOP10, NOSTRIN, NPC2, NPM1, NPTN, NR4A1, NR4A2, NSA2, NSMCE4A, NT5DC1, NTS, NUCB1, NUDT8, NUS1, OCIAD1, ODAM, OS9, OST4, OSTC, P2RX4, P4HB, PAFAH1B1, PAIP2B, PALMD, PAM, PAPSS2, PARK7, PDCD5, PDIA3, PDIA4, PDLIM4, PDXDC1, PEX2, PHACTR2, PHB1, PHLDA1, PHPT1, PI3, PIM3, PIN4, PIP, PITX1, PJA2, PLA2G2A, PLCB4, PLEKHS1, PLLP, PLPP5, PMEPA1, PMM2, PNKD, POLR3G, POP4, PPA1, PRB2, PRDX3, PRRC1, PSAP, PSCA, PTP4A1, PTPRN2, PTPRZ1, PTS, PTTG1IP, PYCR1, PYGB, PYGL, RAB11FIP1, RAB1B, RAB27B, RAB2A, RABAC1, RASD1, RASEF, RBBP6, RBP1, RGS10, RIMS1, RNASE1, RNASET2, RNF144B, RNF152, RNF19A, RPL10, RPL12, RPL13A, RPL17, RPL18, RPL18A, RPL22, RPL26, RPL27A, RPL29, RPL3, RPL32, RPL36, RPL37, RPL37A, RPL38, RPL39, RPL39L, RPL41, RPL5, RPL6, RPL7A, RPL8, RPL9, RPN2, RPS11, RPS15, RPS15A, RPS16, RPS2, RPS27A, RPS3, RPS4X, RPS5, RPS8, RPSA, RPSA2, RTN3, RUNX1, S100A1, S100A16, SAP30BP, SAR1A, SCAMP2, SCAND1, SCCPDH, SCD, SCGB2A2, SDCBP2, SDF4, SDR16C5, SEC13, SEC16A, SEC22B, SEC31A, SEC62, SEL1L, SEL1L3, SELENOM, SELENOP, SERF2, SERINC1, SERINC2, SERPINB1, SERPINB4, SERPINF1, SETD2, SETX, SF3B5, SIK1, SIVA1, SLAIN2, SLC12A2, SLC16A9, SLC25A25, SLC25A6, SLC2A10, SLC30A9, SLC31A1, SLC31A2, SLC35A3, SLC35C1, SLC39A11, SLC39A7, SLC44A4, SLC5A11, SLC5A8, SLC60A1, SLC6A14, SLC9D1, SLFN5, SMARCA1, SMIM22, SMR3A, SNCA, SNRNP70, SNRPD2, SOAT1, SOD1, SOD2, SORD, SOX9, SP100, SPARCL1, SPART, SPATS2L, SPDEF, SPINT2, SQLE, SRP72, SRRM2, SSBP1, ST6GAL1, STAMBP, STARD10, STARD4, STATH, STEAP2, STT3A, SUMO2, SYAP1, SYNGR2, TAF9, TCEAL8, TCIM, TDP2, TFF1, TFF2, TFG, TMCO1, TMED2, TMED3, TMED9, TMEM123, TMEM141, TMEM167A, TMEM18, TMEM205, TMEM213, TMEM263, TMEM59, TMF1, TNFAIP3, TNFRSF21, TOB1, TOM1L1, TOMM20, TOX3, TRAK1, TRIM2, TRIQK, TSHZ2, TSPAN12, TSPAN14, TSPAN3, TSPO, TTC31, TUBB2A, TXN, TXNDC15, TXNL1, UAP1, UBB, UBE2J1, UBE2K, UGT2A2, UQCRC2, UQCRQ, VDAC1, VSIG2, WFDC2, YIPF3, YIPF5, ZBTB38, ZC3H11A, ZFP36, ZG16B, ZNF215, ZNF24, ZNF704, ZNF91

Column: NIHMS979718-supplement-Sup_Table_3.xlsx-ExtFig6b_Gland_Heterogeneity-gene
Caption: a reproducible distribution of cell types across patients (Fig. 1b,c; Extended Data Figs. 1c–e&2a–e; **Supplementary Table 3**)
Genes (837): ABCA13, ABLIM1, ACAT2, ACBD3, ACLY, ACOT13, ACOX1, ACP1, ACSL3, ACTB, ACTG1, ADAM28, ADAM9, ADH7, AFDN, AFF4, AGFG2, AGPS, AGR2, AGR3, AKAP9, ALCAM, ALDH1A1, ALDH1A3, ALDH2, ALDH3A1, ALDH3A2, ALDOA, ALKBH7, ALOX15, ANAPC11, ANG, ANKRD36C, ANXA1, ANXA2, ANXA3, ANXA5, AP2B1, APLP2, APP, APRT, AQP3, AQP5, ARF1, ARF4, ARFGEF3, ARGLU1, ARHGAP18, ARHGAP5, ARL1, ARL6IP5, ARMCX3, ARPC2, ARPC3, ARRDC3, ASAH1, ASPH, ASS1, ATF3, ATG101, ATP1A1, ATP1B1, ATP2C2, ATP5F1B, ATP5IF1, ATP5MC3, ATP6V1G1, ATP8B1, AZGP1, B3GNT3, B3GNT5, B3GNT6, B4GALT1, BACE2, BAG1, BAIAP2, BARX2, BAZ2B, BCAS1, BCLAF1, BHLHE40, BIRC3, BPIFA1, BPIFB1, BPIFB2, BPIFB3, BRD2, C11orf24, C12orf57, C19orf33, C3, C6orf58, CA12, CA2, CALR, CALU, CANT1, CAPN2, CARMIL1, CAST, CBR1, CBR3, CBX3, CCL28, CCN1, CCNDBP1, CCNK, CCNL1, CD14, CD151, CD164, CD44, CD46, CD55, CD63, CD74, CD9, CDC42, CDC42EP5, CDK5RAP2, CEACAM6, CEBPB, CES1, CFH, CGREF1, CHCHD2, CHL1, CHPF, CHST9, CIB1, CKAP4, CLCN3, CLDN1, CLDN22, CLDN3, CLDN4, CLEC2B, CLIC1, CLINT1, CLMN, CLTA, CLU, CMBL, CMPK1, CMTM6, CNIH1, CNN3, COG3, COG5, COL3A1, COMMD6, COPA, COPB1, COPB2, COPZ1, COX4I1, COX5B, COX6A1, COX6C, COX7A2, COX7A2L, COX7C, COX8A, CP, CPD, CPE, CPNE3, CRACR2B, CREB3L1, CREB3L4, CRISP3, CRYM, CSRP2, CST3, CST4, CSTA, CSTB, CTNNA1, CTSB, CXADR, CXCL2, CXCL3, CYB561, CYP4B1, DAD1, DCN, DDOST, DDX17, DDX24, DDX5, DEFB1, DEK, DHCR24, DHX29, DMAC1, DMBT1, DNAJB1, DNAJC10, DPM3, DPP7, DSP, DST, DSTN, DUSP1, DUSP4, DUSP6, DYNLT3, EDEM3, EEF1A1, EEF1B2, EEF2, EGR1, EHF, EIF1, EIF2S2, EIF3K, EIF3L, EIF4B, ELF3, ELOVL5, EMP2, ENO1, ENTPD3, ENTPD8, EPAS1, EPCAM, ERGIC1, ERLEC1, ERN2, ERP29, ERRFI1, ESRP1, ETV1, ETV6, EXPH5, EZR, F3, FAM114A1, FAM177A1, FAM177B, FAM3B, FAM3D, FBXO34, FCGBP, FDCSP, FDFT1, FGGY, FKBP11, FMO2, FMO3, FMOD, FNBP1L, FNDC3B, FOLR1, FOSB, FOXA1, FOXP1, FOXQ1, FTH1, FTL, FUT2, FUT3, FUT6, FXYD3, GALE, GALNT12, GALNT3, GALNT4, GALNT5, GALNT6, GALNT7, GATM, GCC2, GCNT3, GDI2, GFPT1, GFUS, GGCT, GGPS1, GJC3, GLUL, GLYATL2, GMDS, GNAI1, GNAS, GNB2, GNL3, GOLGA4, GOLGB1, GOLM1, GOLM2, GP2, GPCPD1, GPR160, GPRC5A, GPX8, GRN, GSN, GSTA1, GSTP1, H1-0, H3-3B, H4C3, HDLBP, HEBP2, HERPUD1, HES1, HEXB, HIGD2A, HINT1, HLA-B, HLA-C, HLA-DRA, HLA-DRB1, HLA-DRB5, HLA-E, HMGB1, HMGCS1, HMGCS2, HNRNPA2B1, HNRNPD, HNRNPDL, HNRNPK, HOOK3, HP, HPGD, HS3ST1, HSP90AA1, HSP90AB1, HSP90B1, HSPA5, HSPA8, HSPB1, HSPD1, HSPE1, IBTK, IDH1, IDI1, IER2, IER3, IFI16, IFI27, IFT20, IGFBP5, IGFBP7, IL33, INSR, IQGAP2, IRF1, IRF2BP2, ITGB8, ITLN1, ITM2B, IVNS1ABP, JCHAIN, JMJD1C, JTB, JUN, JUNB, JUND, KAZALD1, KCNE3, KCNK1, KDELR1, KDELR2, KDELR3, KDR, KIF5B, KLF4, KLF5, KLF6, KLHDC2, KLK11, KMT2C, KMT2E, KRT18, KRT19, KRT23, KRT5, KRT7, KRT8, LAMP2, LARP1B, LBH, LCN2, LDLR, LEO1, LFNG, LGALS3, LGALS3BP, LGMN, LMAN1, LMCD1, LMO4, LPO, LRIG3, LRRC59, LTF, LUM, LXN, LY6E, LYZ, MACF1, MAFF, MAGED1, MAGED2, MAL2, MAN1B1, MANF, MAP7, MAPK6, MATR3, MCFD2, MCL1, MDH1, MEIS2, MFSD1, MGAT4A, MGLL, MGST1, MIA, MIA3, MIDN, MIPEP, MLPH, MMP10, MORF4L1, MORF4L2, MPC2, MRPL34, MSI2, MSLN, MSMB, MSMO1, MT-ATP6, MT-ATP8, MT-CO1, MT-CO2, MT-CO3, MT-CYB, MT-ND1, MT-ND2, MT-ND3, MT-ND4, MT-ND4L, MT-ND5, MT1X, MTA1, MTHFD2, MTURN, MTUS1, MUC1, MUC16, MUC5AC, MUC5B, MUC7, MVD, MVP, MYDGF, MYL12B, MYL6, MYO1D, MYO6, MYOF, NAMPT, NANS, NCOA4, NCOA7, NDRG2, NDUFA13, NDUFA5, NDUFB6, NDUFB7, NDUFV3, NEDD9, NET1, NFIB, NFKBIA, NFKBIZ, NIBAN1, NIPAL2, NKTR, NKX3-1, NOP10, NOSTRIN, NPC2, NPDC1, NPM1, NPTN, NR4A1, NR4A2, NSA2, NSMCE4A, NT5DC1, NTS, NUCB1, NUCKS1, NUCLEOLIN, NUDT8, NUS1, OCIAD1, ODAM, OS9, OSBPL1A, OST4, OSTC, P2RX4, P4HB, PAFAH1B1, PAIP2B, PALLD, PALMD, PAM, PAPSS2, PARK7, PCM1, PDCD5, PDIA3, PDIA4, PDLIM4, PDXDC1, PERP, PEX2, PHACTR2, PHB1, PHLDA1, PHPT1, PI3, PIM3, PIN4, PIP, PITX1, PJA2, PLA2G2A, PLCB4, PLEKHS1, PLK2, PLPP5, PMAIP1, PMEPA1, PMM2, PNKD, POP4, POSTN, PPA1, PPIG, PPP1R15A, PRB1, PRB2, PRB3, PRB4, PRDX1, PRDX3, PRDX4, PROM1, PRR4, PRRC1, PRRC2C, PRSS23, PSAP, PSCA, PTMA, PTP4A1, PTPRN2, PTPRZ1, PTS, PTTG1IP, PYCR1, PYGB, PYGL, QSOX1, RAB11FIP1, RAB1B, RAB27B, RAB2A, RABAC1, RAD50, RARRES1, RASD1, RASEF, RBBP6, RBM25, RBP1, RGS10, RIMS1, RNASE1, RNASET2, RNF144B, RNF152, RNF19A, RPL10, RPL12, RPL13A, RPL14, RPL17, RPL18, RPL18A, RPL21, RPL22, RPL23A, RPL26, RPL27A, RPL28, RPL29, RPL3, RPL32, RPL36, RPL37, RPL37A, RPL38, RPL39, RPL39L, RPL41, RPL5, RPL6, RPL7A, RPL8, RPL9, RPN2, RPS11, RPS15, RPS15A, RPS16, RPS2, RPS27, RPS27A, RPS3, RPS4X, RPS5, RPS8, RPSA, RPSA2, RRBP1, RTN3, RUNX1, S100A1, S100A14, S100A16, S100A2, S100A4, S100A6, S100P, SAA1, SAA2, SAP30BP, SAR1A, SARAF, SAT1, SCAF11, SCAMP2, SCAND1, SCD, SCGB1A1, SCGB2A1, SCGB2A2, SCGB3A1, SCNN1A, SDC4, SDCBP2, SDF4, SDR16C5, SEC11C, SEC13, SEC16A, SEC22B, SEC31A, SEC62, SEL1L, SEL1L3, SELENOM, SELENOP, SENP6, SERBP1, SERF2, SERINC1, SERINC2, SERPINB1, SERPINB3, SERPINB4, SERPINF1, SETD2, SETX, SF3B1, SF3B5, SFRP1, SIK1, SIVA1, SLAIN2, SLC12A2, SLC16A9, SLC25A25, SLC25A6, SLC26A2, SLC2A10, SLC30A9, SLC31A1, SLC31A2, SLC35A3, SLC35C1, SLC39A11, SLC39A7, SLC44A4, SLC4A11, SLC5A1, SLC5A8, SLC60A1, SLC6A14, SLC9D1, SLFN5, SMARCA1, SMARCA5, SMARCC1, SMIM14, SMIM22, SMR3A, SNCA, SNRNP70, SNRPD2, SOAT1, SOD1, SOD2, SORBS2, SORD, SOX4, SOX9, SP100, SPARCL1, SPART, SPATS2L, SPDEF, SPINT2, SQLE, SQSTM1, SRP72, SRRM1, SRRM2, SRSF11, SRSF3, SSBP1, SSR3, ST6GAL1, ST6GALNAC1, STAMBP, STARD10, STARD4, STATH, STEAP2, STEAP4, STT3A, SUMO2, SYAP1, SYNE2, SYNGR2, TACSTD2, TAF9, TAGLN2, TAX1BP1, TCEA3, TCEAL8, TCIM, TDP2, TF, TFCP2L1, TFF1, TFF2, TFF3, TFG, TIMP1, TM4SF1, TM9SF2, TM9SF3, TMC5, TMCO1, TMED2, TMED3, TMED9, TMEM123, TMEM141, TMEM167A, TMEM18, TMEM205, TMEM213, TMEM263, TMEM59, TMF1, TMOD3, TMSB10, TNFAIP3, TNFRSF21, TNFSF10, TOB1, TOM1L1, TOMM20, TOX3, TPM4, TRAK1, TRIM2, TRIQK, TSHZ2, TSPAN1, TSPAN12, TSPAN13, TSPAN3, TSPAN8, TSPO, TTC3, TUBB2A, TXN, TXNDC15, TXNL1, U2SURP, UAP1, UBB, UBC, UBE2J1, UGT2A2, UQCRC2, UQCRQ, VDAC1, VMO1, VPS13C, VSIG2, VTCN1, WFDC2, YIPF3, YIPF5, YWHAB, YWHAZ, ZBTB38, ZC3H11A, ZFP36, ZFP36L1, ZG16B, ZKSCAN1, ZNF24, ZNF704, ZNF91
